Paper: PMC10229695
Source: Rummagene, which extracts columns of genes from supplementary tables. Genes are given as human symbols even where the study used another organism, and not in the table's order.

Column: 42003_2023_4817_MOESM2_ESM.pdf-1-D1
Caption: Since previous studies show that ox-DNA can activate NLRP3 in macrophages**1**  Supplementary Material
Genes (6): ACKR2, CENPX, DIO2, DIO3, MAB21L3, UBA7

Column: 42003_2023_4817_MOESM2_ESM.pdf-1-D2
Caption: Since previous studies show that ox-DNA can activate NLRP3 in macrophages**1**  Supplementary Material
Genes (5): ACKR2, CENPX, DIO3, MAB21L3, UBA7
